Source: Rummagene, which extracts columns of genes from supplementary tables. Genes are given as human symbols even where the study used another organism, and not in the table's order.

Genes (17): ADAR CD3D CRK CTNND1 DCTN6 GNA12 GNAS HSP90AB1 IFNG IFNGR2 LAX1 MALT1 MAP2K2 MAP3K8 NFASC PPP3R1 TGFBR2
Column: 41598_2017_14301_MOESM3_ESM.csv--Overlapping_Genes
Caption: Supplementary Dataset 2

Genes (9): DCTN6 GSK3B IFNG IRAK4 MALT1 MAP2K2 MAP3K8 MET PPP3R1
Column: 41598_2017_14301_MOESM3_ESM.csv--X2
Caption: Supplementary Dataset 2

Genes (7): CRK IFNGR2 MALT1 MAP2K2 MAP3K8 MAPK4 TGFBR2
Column: 41598_2017_14301_MOESM3_ESM.csv--X3
Caption: Supplementary Dataset 2

Genes (6): CD3D IFNG MAP3K8 NUP210 SEC31A UBE2D1
Column: 41598_2017_14301_MOESM3_ESM.csv--X4
Caption: Supplementary Dataset 2

Paper: PMC5662562
